Paper: PMC12838790
Gene lists read by software from the paper's tables and supplementary files (Rummagene). Names were converted to human gene symbols, whatever the organism studied; row order is not kept.

Column: biomolecules-16-00055.nxml-Table_1-Antigen
Genes (5): B3GAT1, CD28, CD4, CD8A, NCAM1
